Paper: PMC8100170 (part 2 of 2)
Gene lists read by software from the paper's tables and supplementary files (Rummagene). Names were converted to human gene symbols, whatever the organism studied; row order is not kept.

Column: 41467_2021_22517_MOESM14_ESM.xlsx-Sheet_1-Human_Ensembl_ID
Caption: knee (P = 3.2 × 10−6). Variants associated with osteocyte transcriptome signature orthologs explained ~**11**  Supplementary Data 11
Genes (39): AMT, ANGPTL2, CGREF1, COL11A1, COL11A2, COL27A1, COL2A1, COLGALT2, COMP, DYNC1I1, FAM167A, FARP2, FBN2, FOXP2, GRB10, ISLR, LRIG3, LTBP1, LTBP3, MAGI2, MEPE, MST1R, OGN, PRDM5, RAP1GAP, RAPH1, SCUBE3, SEMA3F, SEMA3G, SEMA7A, SKIDA1, SLC38A11, SLC39A13, SOX7, SPOCK2, TGFA, THBS2, TNC, TSKU

Column: 41467_2021_22517_MOESM14_ESM.xlsx-Sheet_1-Human_GeneSymbol
Caption: knee (P = 3.2 × 10−6). Variants associated with osteocyte transcriptome signature orthologs explained ~**11**  Supplementary Data 11
Genes (40): AMT, ANGPTL2, CGREF1, COL11A1, COL11A2, COL27A1, COL2A1, COLGALT2, COMP, DYNC1I1, FAM167A, FARP2, FBN2, FOXP2, GRB10, ISLR, LRIG3, LTBP1, LTBP3, MAGI2, MEPE, MST1R, OGN, PRDM5, RAP1GAP, RAPH1, RFLNA, SCUBE3, SEMA3F, SEMA3G, SEMA7A, SKIDA1, SLC38A11, SLC39A13, SOX7, SPOCK2, TGFA, THBS2, TNC, TSKU

Column: 41467_2021_22517_MOESM14_ESM.xlsx-Sheet_2-Human_Ensembl_ID; 41467_2021_22517_MOESM14_ESM.xlsx-Sheet_2-Human_GeneSymbol
Caption: knee (P = 3.2 × 10−6). Variants associated with osteocyte transcriptome signature orthologs explained ~**11**  Supplementary Data 11
Genes (8): COL11A1, COL11A2, COL27A1, COL2A1, COMP, FBN2, LTBP3, SLC39A13

Column: 41467_2021_22517_MOESM14_ESM.xlsx-Sheet_3-C_GENE
Caption: knee (P = 3.2 × 10−6). Variants associated with osteocyte transcriptome signature orthologs explained ~**11**  Supplementary Data 11
Genes (52): ALDH1A2, ANAPC4, ANP32E, AP3B1, ASTN2, BMP5, CDC5L, COL11A1, COL27A1, COLGALT2, CPSF6, CRADD, CSK, DPEP1, DYNC1I1, ERG, FGF18, FILIP1, FTO, GDF5, GLIS3, GSDMC, IL11, ITIH1, KIF26B, LMX1B, LRIG3, LTBP1, LTBP3, MAPT, MLXIP, NACA2, NF1, NFAT5, RABGAP1L, RAPH1, RBM6, RUNX2, SBNO1, SCUBE1, SLBP, SLC35D4, SLC39A8, SLC44A2, SMAD3, SMG6, SPTBN2, TGFA, TGFB1, TNC, TSKU, USP8

Column: 41467_2021_22517_MOESM14_ESM.xlsx-Sheet_3-Human_ensembl_ID
Caption: knee (P = 3.2 × 10−6). Variants associated with osteocyte transcriptome signature orthologs explained ~**11**  Supplementary Data 11
Genes (53): ALDH1A2, ANAPC4, ANP32E, AP3B1, ASTN2, BMP5, CDC5L, COL11A1, COL27A1, COLGALT2, CPSF6, CRADD, CSK, DPEP1, DYNC1I1, ERG, FGF18, FILIP1, FTO, GDF5, GLIS3, GSDMC, H2BC4, IL11, ITIH1, KIF26B, LMX1B, LRIG3, LTBP1, LTBP3, MAPT, MLXIP, NACA2, NF1, NFAT5, RABGAP1L, RAPH1, RBM6, RUNX2, SBNO1, SCUBE1, SLBP, SLC35D4, SLC39A8, SLC44A2, SMAD3, SMG6, SPTBN2, TGFA, TGFB1, TNC, TSKU, USP8

Column: 41467_2021_22517_MOESM13_ESM.xlsx-Sheet_1-Human_Ensembl_ID
Caption: exhibit stronger associations with eBMD than non-osteocyte transcriptome signature genes (P = 1.8 × **10**)  Supplementary Data 10
Genes (254): ADAM12, ADAMTS14, AFDN, ALPL, AMT, ANGPT2, APLNR, ARHGEF26, ARL4D, ASAP3, ASIC3, AUTS2, B3GNT9, B4GALNT3, BICC1, BMP2, BMP4, BNC2, CACNA1C, CACNB3, CADM1, CADPS2, CCDC170, CD109, CDH11, CDH2, CDH5, CEP112, CHAD, CKB, CMTM4, CNOT12, CNTNAP1, COL11A1, COL1A1, COL2A1, COL6A3, COMP, COPZ2, COX4I2, CPE, CPED1, CPT1C, CREB3L1, CREB5, CRTAP, CSDC2, CTTNBP2, CYBRD1, CYP26B1, CYS1, DAAM2, DBN1, DCN, DIXDC1, DKK1, DLC1, DLX5, DLX6, DMP1, DOCK9, DPYD, DYNC1I1, EFEMP2, EFNA1, EFR3B, EGR3, EMILIN3, EMP1, EMP2, ENPP2, ENPP6, EPHA4, EPHB4, ETV4, FAM110D, FAM167A, FAM171A2, FAT1, FAT3, FBLN1, FBLN7, FBN2, FGF11, FIBIN, FOXC1, FOXC2, FOXP2, FOXS1, FZD2, GGT7, GJC1, GLIS2, GPRC5A, GPX8, HECW2, HIVEP3, HOXA10, HOXA2, HOXA9, HOXC4, HOXC5, HSPA1A, HSPG2, HTRA1, IBSP, ID1, ID3, IL17RD, INSC, INSIG2, IRS1, IRX5, ITGA3, ITGB8, JAG1, KANK2, KANK4, KDELR3, KIAA1549, KIAA1614, LDLRAD4, LGR4, LGR6, LIF, LNX1, LOXL1, LPAR3, LPIN3, LRP3, LRP4, LRP5, LTBP3, LUZP1, MAP1B, MECOM, MEOX1, MEPE, MGP, MICB, MKX, MMP14, MMP16, MMP2, MPPED2, MRC2, MRGPRF, MST1R, MTMR11, MUC1, MXRA8, NAV3, NFATC4, NGEF, NOS3, NOTCH4, NOTUM, NPR2, NPTXR, NTN1, NTRK2, OLFM2, OLFML3, P4HTM, PACSIN1, PDE7B, PDGFC, PGF, PHLDB1, PKD2, PLEKHG4, PLEKHG5, PLEKHH2, PLXNB1, POU6F1, PRRX1, PRSS53, PTH1R, PTPN13, PTPRD, PTPRK, PTPRZ1, PWWP2B, PYCR1, RAP1GAP, RAPH1, RBMS3, RHBDF1, RHOC, RHOD, RHPN2, RIN1, ROBO1, RTN4RL1, RTP3, SAMD12, SATB2, SCUBE2, SCUBE3, SDC3, SEMA3E, SEMA3F, SEMA6D, SERPINE1, SERPINF1, SERTAD4, SETBP1, SHROOM1, SLC39A13, SMAD9, SMPD3, SOST, SOX7, SP7, SPNS2, SPP1, SPSB1, SYT12, TANC1, TBX2, TBX3, TCF7L1, TEAD3, TGFA, TGFB2, THBS3, TIAM2, TIMP2, TMEM119, TMEM151A, TMOD2, TNFRSF11B, TNFRSF19, TRIM46, TRNP1, TSPAN12, TUBG2, VASN, VCAN, VDR, VSTM4, WNT1, WNT10B, WNT16, WNT2B, WNT5B, WTIP, YAP1, ZBTB7C, ZFHX4, ZNF423, ZNF469, ZNF827, ZSWIM5

Column: 41467_2021_22517_MOESM13_ESM.xlsx-Sheet_1-Human_GeneSymbol
Caption: exhibit stronger associations with eBMD than non-osteocyte transcriptome signature genes (P = 1.8 × **10**)  Supplementary Data 10
Genes (260): ADAM12, ADAMTS14, AFDN, ALPL, AMT, ANGPT2, APLNR, ARHGEF26, ARL4D, ASAP3, ASIC3, AUTS2, B3GNT9, B4GALNT3, BICC1, BMP2, BMP4, BNC2, CACNA1C, CACNB3, CADM1, CADPS2, CCDC170, CD109, CDH11, CDH2, CDH5, CEP112, CHAD, CKB, CMTM4, CNOT12, CNTNAP1, COL11A1, COL1A1, COL2A1, COL6A3, COMP, COPZ2, COX4I2, CPE, CPED1, CPT1C, CREB3L1, CREB5, CRTAP, CSDC2, CTTNBP2, CYBRD1, CYP26B1, CYS1, DAAM2, DBN1, DCN, DIXDC1, DKK1, DLC1, DLX5, DLX6, DMP1, DOCK9, DPYD, DYNC1I1, EFEMP2, EFNA1, EFR3B, EGR3, EMILIN3, EMP1, EMP2, ENPP2, ENPP6, EPHA4, EPHB4, ETV4, FAM110D, FAM167A, FAM171A2, FAT1, FAT3, FBLN1, FBLN7, FBN2, FGF11, FIBIN, FOXC1, FOXC2, FOXP2, FOXS1, FZD2, GGT7, GJC1, GLIS2, GPRC5A, GPX8, HECW2, HIVEP3, HOXA10, HOXA2, HOXA9, HOXC4, HOXC5, HSPA1A, HSPG2, HTRA1, IBSP, ID1, ID3, IL17RD, INSC, INSIG2, IRS1, IRX5, ITGA3, ITGB8, JAG1, KANK2, KANK4, KDELR3, KIAA1549, KIAA1614, LDLRAD4, LGR4, LGR6, LIF, LNX1, LOXL1, LPAR3, LPIN3, LRP3, LRP4, LRP5, LTBP3, LUZP1, MAP1B, MECOM, MEOX1, MEPE, MGP, MICB, MICOS10-NBL1, MKX, MMP14, MMP16, MMP2, MPPED2, MRC2, MRGPRF, MST1R, MTMR11, MUC1, MXRA8, NAV3, NBL1, NFATC4, NGEF, NOS3, NOTCH4, NOTUM, NPR2, NPTXR, NTN1, NTRK2, OLFM2, OLFML3, P4HTM, PACSIN1, PALM2AKAP2, PCGF2, PDE7B, PDGFC, PGF, PHLDB1, PKD2, PLEKHG4, PLEKHG5, PLEKHH2, PLXNB1, POU6F1, PRRX1, PRSS53, PTH1R, PTPN13, PTPRD, PTPRK, PTPRZ1, PWWP2B, PYCR1, RAP1GAP, RAPH1, RBMS3, RFLNA, RHBDF1, RHOC, RHOD, RHPN2, RIN1, ROBO1, RTN4RL1, RTP3, SAMD12, SATB2, SCUBE2, SCUBE3, SDC3, SEMA3E, SEMA3F, SEMA6D, SERPINE1, SERPINF1, SERTAD4, SETBP1, SHROOM1, SLC39A13, SMAD9, SMPD3, SOST, SOX7, SP7, SPNS2, SPP1, SPSB1, SYT12, TANC1, TBX2, TBX3, TCF7L1, TEAD3, TGFA, TGFB2, THBS3, TIAM2, TIMP2, TMEM119, TMEM151A, TMOD2, TNFRSF11B, TNFRSF19, TRIM46, TRNP1, TSPAN12, TUBB3, TUBG2, VASN, VCAN, VDR, VSTM4, WNT1, WNT10B, WNT16, WNT2B, WNT5B, WTIP, YAP1, ZBTB7C, ZFHX4, ZNF423, ZNF469, ZNF827, ZSWIM5

Column: 41467_2021_22517_MOESM13_ESM.xlsx-Sheet_2-Human_Ensembl_ID; 41467_2021_22517_MOESM13_ESM.xlsx-Sheet_2-Human_GeneSymbol
Caption: exhibit stronger associations with eBMD than non-osteocyte transcriptome signature genes (P = 1.8 × **10**)  Supplementary Data 10
Genes (36): ALPL, BMP2, COL11A1, COL1A1, COL2A1, COMP, CREB3L1, CRTAP, DLX5, DLX6, DMP1, FBLN1, FBN2, FZD2, HSPG2, LRP4, LRP5, LTBP3, MECOM, MEOX1, MGP, MMP14, MMP2, NPR2, PTH1R, PYCR1, SERPINF1, SLC39A13, SOST, SP7, TBX3, TGFB2, TNFRSF11B, VDR, WNT1, WNT10B

Column: 41467_2021_22517_MOESM13_ESM.xlsx-Sheet_3-C_GENE
Caption: exhibit stronger associations with eBMD than non-osteocyte transcriptome signature genes (P = 1.8 × **10**)  Supplementary Data 10
Genes (656): ABR, ABRAXAS2, ACHE, ACKR3, ACSF2, ACTL7B, ACTR2, ACTRT2, ACYP2, ADAM12, ADAMTS14, ADAMTS6, ADAMTSL1, ADCY5, ADCY9, ADH1B, AFF1, AGAP2, AGMO, AHCY, AHNAK, AIF1, AKAP12, ALPL, AMZ1, ANAPC1, ANAPC4, ANK3, ANKFN1, ANKRD7, ANXA13, AP1B1, APC, APOLD1, AQP1, ARF3, ARHGAP15, ARHGAP18, ARHGAP24, ARHGAP25, ARHGAP26, ARHGEF11, ARID1A, ARID1B, ARID5B, ARL14EP, ARRDC2, ARSB, ASRGL1, ASTN2, ASXL2, ATF7, ATXN10, ATXN7L1, AURKAIP1, AXIN1, AXIN2, AXL, B4GALNT3, BAD, BANF2, BAZ1A, BCAS3, BCL11A, BCL2, BCL2L11, BICC1, BIN3, BMP2, BMP4, BMP5, BMPR1B, BNC2, BTBD16, C10orf67, C11orf58, C14orf39, C2CD2L, CABLES1, CACNA1C, CADM1, CALCRL, CAMSAP2, CAPZB, CATSPER3, CCDC170, CCDC34, CCDC6, CCDC91, CCR1, CD109, CDH6, CDK15, CDK2AP1, CELSR1, CELSR2, CES3, CGB7, CHD4, CIMIP6, CLDN14, CLIC4, CLIC5, CLMP, CLYBL, CMIP, CNOT4, CNTLN, COL11A1, COL1A1, COL1A2, COL6A3, COLEC10, CORO6, CORO7-PAM16, COTL1, COX4I2, CPEB4, CPED1, CPLX1, CPN1, CRADD, CRB1, CREB5, CREBBP, CRPPA, CSNK1G3, CTLA4, CTNNB1, CTPS1, CTTNBP2NL, CYB5B, CYBRD1, CYFIP1, CYLD, CYP19A1, CYP26A1, CYP26B1, DAAM2, DAB2, DCAKD, DCN, DDN, DENND1A, DENND2B, DEPTOR, DGKB, DGKG, DICER1, DISP1, DLC1, DLG1, DLX5, DMP1, DNM3, DNMT3A, DOCK8, DOCK9, DOT1L, DPP8, DPYD, DST, DUSP5, DYNC1I1, E2F1, EBF1, EEF2K, EHD4, EIF3E, EMP1, EMP2, EN1, ENDOD1, EPB41L2, EPDR1, EPHA4, EPS8L3, EPSTI1, ERC2, ERG, ERLIN1, ESR1, ETFA, EVX1, EXOSC10, EYA1, EYA2, EYA4, FABP6, FAM110D, FAM111A, FAM168A, FAM174A, FAM227A, FAM3C, FAR2, FAT1, FAT3, FBLIM1, FBLN5, FBN2, FBXL2, FBXW4, FBXW5, FCHO2, FERD3L, FGFRL1, FHOD3, FLCN, FLI1, FMN2, FMNL2, FOSB, FOXC1, FOXK1, FOXK2, FOXN3, FOXO1, FOXQ1, FRMD7, FRS2, FRZB, FTO, FXYD4, FZD7, GARRE1, GAS1, GAS7, GFRAL, GHR, GJA1, GLDN, GLIS2, GMDS, GNG7, GNRH1, GORAB, GPATCH1, GPBAR1, GPC6, GRB10, GTF2I, H4C3, HAO1, HCN4, HDAC4, HDAC5, HECW2, HHAT, HHIP, HIPK1, HIVEP3, HMGA2, HMGCLL1, HOXA11, HOXC9, HOXD11, HRH1, HS3ST3B1, HS6ST1, HSPA4, IDUA, IGDCC4, IGF2BP2, IKZF2, INPP5A, INSC, INSIG2, IQGAP1, IRF2BP2, IRS1, IRS2, IRX5, ISL1, ISYNA1, ITGA1, ITGA9, ITGB5, ITIH4, ITK, ITPR2, JAG1, JAZF1, JUP, KAT5, KCND2, KCNE2, KCNMA1, KDR, KIAA1549, KIAA1614, KIAA1671, KICS2, KLF11, KLF12, KLF2, KLF4, KLF6, KLF9, KLHL17, KLHL38, KMT2D, KREMEN1, L3MBTL3, LCORL, LDB3, LEKR1, LGR4, LHX9, LIF, LITAF, LLGL2, LMX1B, LNX1, LPAR3, LRFN2, LRMDA, LRP4, LRP5, LRP6, LRRC1, LRRC8C, LTBP3, LUC7L, MACF1, MAP2K2, MAP4K5, MARK3, MATCAP1, MBL2, MBNL1, MC4R, MCPH1, MED13L, MEIS1, MEOX2, MEPE, MERTK, MGMT, MGP, MICA, MICALL1, MIMS1, MKLN1, MKX, MLPH, MMD, MMP14, MMP16, MMP2, MMP9, MPDZ, MPP7, MRC2, MRPS28, MS4A6A, MSH6, MSMO1, MSRB3, MTA1, MTCL3, MUSK, MYH9, MYLK4, MYO1A, MYRF, NAA38, NAB1, NAGLU, NAV1, NAV3, NCAM1, NDP, NEBL, NEGR1, NEK6, NFAT5, NFATC1, NFE2L1, NFIA, NFIC, NFIX, NGEF, NIBAN2, NOS1AP, NPR2, NRAP, NT5C2, NTN1, NUFIP2, NXN, ODAD2, OSM, OTUD4, OTUD7B, PALMD, PAPSS2, PCGF3, PCNT, PCOLCE2, PDE7B, PDE8A, PDGFC, PDHX, PELO, PEX14, PGS1, PHF13, PHF2, PHLDB1, PIEZO1, PJA2, PKD1, PKD2L1, PKDCC, PKN2, PKNOX2, PLAG1, PLB1, PLEKHM3, PLXDC2, POLG2, POLR1F, POLR2A, PPARD, PPARG, PPCDC, PPM1H, PPP1CB, PPP6R2, PRELID1, PRKAR2A, PRKCE, PRKD2, PRKD3, PRPF40A, PRRX1, PRSS23, PRXL2A, PSEN2, PSMB3, PTCH1, PTPDC1, PTPRD, PTPRJ, PTPRZ1, PTS, PTX4, PXK, QNG1, RAB11FIP3, RAB11FIP4, RAB18, RAB28, RAB35, RAB5A, RAD51B, RANGAP1, RAP1GAP, RARB, RASGRF2, RASSF8, RBM5, RBMS3, RBPJ, RERE, REST, RFNG, RFX2, RGCC, RGMA, RGS9, RHCE, RHOJ, RHPN2, RIPK3, RIPOR1, RNF212, RPRM, RPS12, RPS6KA5, RREB1, RSL1D1, RSPO2, RSPO3, RUNX1, RUNX1T1, SALL1, SATB2, SAV1, SBNO2, SCNN1G, SEH1L, SEMA3A, SEMA3D, SEMA3E, SEMA6D, SERPINC1, SERTAD2, SETBP1, SF3A3, SFRP4, SGCA, SGIP1, SH3RF3, SHBG, SHLD1, SIRAL2, SLC14A2, SLC1A3, SLC27A5, SLC28A1, SLC29A1, SLC37A2, SLC38A9, SLC4A2, SLC4A4, SLC5A11, SLC8A1, SLCO1B1, SLX4IP, SMAD3, SMAD7, SMAD9, SMARCAD1, SMARCD3, SMG1, SMG6, SMOC1, SNX13, SNX29, SOBP, SORL1, SOST, SOX5, SOX6, SP7, SPAG9, SPATA13, SPG7, SPIDR, SPIN3, SPTBN1, SRP54, SSPN, STARD3NL, STAT5A, STK10, STK3, SULT1E1, SUPT3H, SYN3, SYNE1, SYNPO2, TACR3, TANC1, TBX15, TBX3, TBX4, TBXAS1, TCF4, TCF7L1, TCF7L2, TCIRG1, TEAD1, TENT5A, TET2, TGFA, TGFB2, TGFBR2, TGFBR3, THADA, THBS3, THRB, TIAM2, TIMP2, TLE3, TLK2, TMED10, TMEM119, TMEM135, TMEM18, TMEM26, TMEM43, TMEM92, TMT1A, TMTC2, TNFRSF11A, TNFRSF11B, TNFRSF19, TNFSF11, TPCN2, TRABD2B, TRIB2, TRIM2, TRIM27, TRIM71, TRMT11, TRPC4AP, TRPS1, TSPAN12, TSPAN9, TULP4, TXLNB, TXNDC9, UBAP2, UBE2E3, UBE2L3, UBE3D, UROC1, USP3, USP36, USP8, VAPA, VEGFA, VPS13B, VTI1A, VTN, WIPF3, WLS, WNT1, WNT16, WNT2B, WNT4, WNT7B, WWC2, XRCC4, XRN1, YAP1, ZAN, ZBED4, ZBTB10, ZBTB17, ZBTB25, ZBTB38, ZBTB40, ZBTB7C, ZCCHC24, ZFAT, ZFHX3, ZFP36L2, ZHX3, ZNF318, ZNF366, ZNF423, ZNF436, ZNF438, ZNF469, ZNF638, ZNF689, ZNF704, ZNF783, ZNF800, ZNF827, ZNRF3, ZZEF1

Column: 41467_2021_22517_MOESM13_ESM.xlsx-Sheet_3-Human_ensembl_ID
Caption: exhibit stronger associations with eBMD than non-osteocyte transcriptome signature genes (P = 1.8 × **10**)  Supplementary Data 10
Genes (656): ABR, ABRAXAS2, ACHE, ACKR3, ACSF2, ACTL7B, ACTR2, ACTRT2, ACYP2, ADAM12, ADAMTS14, ADAMTS6, ADAMTSL1, ADCY5, ADCY9, ADH1B, AFF1, AGAP2, AGMO, AHCY, AHNAK, AIF1, AKAP12, ALPL, AMZ1, ANAPC1, ANAPC4, ANK3, ANKFN1, ANKRD7, ANXA13, AP1B1, APC, APOLD1, AQP1, ARF3, ARHGAP15, ARHGAP18, ARHGAP24, ARHGAP25, ARHGAP26, ARHGEF11, ARID1A, ARID1B, ARID5B, ARL14EP, ARRDC2, ARSB, ASRGL1, ASTN2, ASXL2, ATF7, ATXN10, ATXN7L1, AURKAIP1, AXIN1, AXIN2, AXL, B4GALNT3, BAD, BANF2, BAZ1A, BCAS3, BCL11A, BCL2, BCL2L11, BICC1, BIN3, BMP2, BMP4, BMP5, BMPR1B, BNC2, BTBD16, C10orf67, C11orf58, C14orf39, C2CD2L, CABLES1, CACNA1C, CADM1, CALCRL, CAMSAP2, CAPZB, CATSPER3, CCDC170, CCDC34, CCDC6, CCDC91, CCR1, CD109, CDH6, CDK15, CDK2AP1, CELSR1, CELSR2, CES3, CGB7, CHD4, CIMIP6, CLDN14, CLIC4, CLIC5, CLMP, CLYBL, CMIP, CNOT4, CNTLN, COL11A1, COL1A1, COL1A2, COL6A3, COLEC10, CORO6, CORO7-PAM16, COTL1, COX4I2, CPEB4, CPED1, CPLX1, CPN1, CRADD, CRB1, CREB5, CREBBP, CRPPA, CSNK1G3, CTLA4, CTNNB1, CTPS1, CTTNBP2NL, CYB5B, CYBRD1, CYLD, CYP19A1, CYP26A1, CYP26B1, DAAM2, DAB2, DCAKD, DCN, DDN, DENND1A, DENND2B, DEPTOR, DGKB, DGKG, DICER1, DISP1, DLC1, DLG1, DLX5, DMP1, DNM3, DNMT3A, DOCK8, DOCK9, DOT1L, DPP8, DPYD, DST, DUSP5, DYNC1I1, E2F1, EBF1, EEF2K, EHD4, EIF3E, EMP1, EMP2, EN1, ENDOD1, EPB41L2, EPDR1, EPHA4, EPS8L3, EPSTI1, ERC2, ERG, ERLIN1, ESR1, ETFA, EVX1, EXOSC10, EYA1, EYA2, EYA4, FABP6, FAM110D, FAM111A, FAM168A, FAM174A, FAM227A, FAM3C, FAR2, FAT1, FAT3, FBLIM1, FBLN5, FBN2, FBXL2, FBXW4, FBXW5, FCHO2, FERD3L, FGFRL1, FHOD3, FLCN, FLI1, FMN2, FMNL2, FOSB, FOXC1, FOXK1, FOXK2, FOXN3, FOXO1, FOXQ1, FRMD7, FRS2, FRZB, FTO, FXYD4, FZD7, GARRE1, GAS1, GAS7, GFRAL, GHR, GJA1, GLDN, GLIS2, GMDS, GNG7, GNRH1, GORAB, GPATCH1, GPBAR1, GPC6, GRB10, H4C3, HAO1, HCN4, HDAC4, HDAC5, HECW2, HHAT, HHIP, HIPK1, HIVEP3, HMGA2, HMGCLL1, HOXA11, HOXC9, HOXD11, HRH1, HS3ST3B1, HS6ST1, HSPA4, IDUA, IGDCC4, IGF2BP2, IKZF2, INPP5A, INSC, INSIG2, IQGAP1, IRF2BP2, IRS1, IRS2, IRX5, ISL1, ISYNA1, ITGA1, ITGA9, ITGB5, ITIH4, ITK, ITPR2, JAG1, JAZF1, JUP, KAT5, KCND2, KCNE2, KCNMA1, KDR, KIAA1549, KIAA1614, KIAA1671, KICS2, KLF11, KLF12, KLF2, KLF4, KLF6, KLF9, KLHL17, KLHL38, KMT2D, KREMEN1, L3MBTL3, LCORL, LDB3, LEKR1, LGR4, LHX9, LIF, LITAF, LLGL2, LMX1B, LNX1, LPAR3, LRFN2, LRMDA, LRP4, LRP5, LRP6, LRRC1, LRRC8C, LSM8, LTBP3, LUC7L, MACF1, MAP2K2, MAP4K5, MARCHF2, MARK3, MATCAP1, MBL2, MBNL1, MC4R, MCPH1, MED13L, MEIS1, MEOX2, MEPE, MERTK, MGMT, MGP, MICA, MICALL1, MIMS1, MKLN1, MKX, MLPH, MMD, MMP14, MMP16, MMP2, MMP9, MPDZ, MPP7, MRC2, MRPS28, MS4A6A, MSH6, MSMO1, MSRB3, MTA1, MTCL3, MUSK, MYH9, MYLK4, MYO1A, MYRF, NAB1, NAGLU, NAV1, NAV3, NCAM1, NDP, NEBL, NEGR1, NEK6, NFAT5, NFATC1, NFE2L1, NFIA, NFIC, NFIX, NGEF, NIBAN2, NOS1AP, NPR2, NRAP, NT5C2, NTN1, NUFIP2, NXN, ODAD2, OSM, OTUD4, PALMD, PAPSS2, PCGF3, PCNT, PCOLCE2, PDE7B, PDE8A, PDGFC, PDHX, PELO, PEX14, PGS1, PHF13, PHF2, PHLDB1, PIEZO1, PJA2, PKD1, PKD2L1, PKDCC, PKN2, PKNOX2, PLAG1, PLB1, PLEKHM3, PLXDC2, POLG2, POLR1F, POLR2A, PPARD, PPARG, PPCDC, PPM1H, PPP1CB, PPP6R2, PRELID1, PRKAR2A, PRKCE, PRKD2, PRKD3, PRPF40A, PRRX1, PRSS23, PRXL2A, PSEN2, PTCH1, PTPDC1, PTPRD, PTPRJ, PTPRZ1, PTS, PTX4, PXK, QNG1, RAB11FIP3, RAB11FIP4, RAB18, RAB28, RAB35, RAB5A, RAD51B, RANGAP1, RAP1GAP, RARB, RASGRF2, RASSF8, RBM5, RBMS3, RBPJ, RERE, REST, RFNG, RFX2, RGCC, RGMA, RGS9, RHCE, RHOJ, RHPN2, RIPK3, RIPOR1, RNF212, RPRM, RPS12, RPS6KA5, RREB1, RSL1D1, RSPO2, RSPO3, RUNX1, RUNX1T1, SALL1, SATB2, SAV1, SBNO2, SCNN1G, SEH1L, SEMA3A, SEMA3D, SEMA3E, SEMA6D, SEPTIN11, SEPTIN5, SEPTIN9, SERPINC1, SERTAD2, SETBP1, SF3A3, SFRP4, SGCA, SGIP1, SH3RF3, SHBG, SHLD1, SIRAL2, SLC14A2, SLC1A3, SLC27A5, SLC28A1, SLC29A1, SLC37A2, SLC38A9, SLC4A2, SLC4A4, SLC5A11, SLC8A1, SLCO1B1, SLX4IP, SMAD3, SMAD7, SMAD9, SMARCAD1, SMARCD3, SMG1, SMG6, SMOC1, SNX13, SNX29, SOBP, SORL1, SOST, SOX5, SOX6, SP7, SPAG9, SPATA13, SPG7, SPIDR, SPIN3, SPTBN1, SRP54, SSPN, STARD3NL, STAT5A, STK10, STK3, SULT1E1, SUPT3H, SYN3, SYNE1, SYNPO2, TACR3, TANC1, TBX15, TBX3, TBX4, TBXAS1, TCF4, TCF7L1, TCF7L2, TCIRG1, TEAD1, TENT5A, TET2, TGFA, TGFB2, TGFBR2, TGFBR3, THADA, THBS3, THRB, TIAM2, TIMP2, TLE3, TLK2, TMED10, TMEM119, TMEM135, TMEM18, TMEM26, TMEM43, TMEM92, TMT1A, TMTC2, TNFRSF11A, TNFRSF11B, TNFRSF19, TNFSF11, TPCN2, TRABD2B, TRIB2, TRIM2, TRIM27, TRIM71, TRMT11, TRPC4AP, TRPS1, TSPAN12, TSPAN9, TULP4, TXLNB, TXNDC9, UBAP2, UBE2E3, UBE2L3, UBE3D, UROC1, USP3, USP36, USP8, VAPA, VEGFA, VPS13B, VTI1A, VTN, WIPF3, WLS, WNT1, WNT16, WNT2B, WNT4, WNT7B, WWC2, XRCC4, XRN1, YAP1, ZAN, ZBED4, ZBTB10, ZBTB17, ZBTB25, ZBTB38, ZBTB40, ZBTB7C, ZCCHC24, ZFAT, ZFHX3, ZFP36L2, ZHX3, ZNF318, ZNF366, ZNF423, ZNF436, ZNF438, ZNF469, ZNF638, ZNF689, ZNF704, ZNF783, ZNF800, ZNF827, ZNRF3, ZZEF1

Column: 41467_2021_22517_MOESM11_ESM.xlsx-Sheet_2-Unnamed_2
Caption: deletions of genes present in the osteocyte transcriptome signature (Fig. 5a and Supplementary Data **8**)  Supplementary Data 8
Genes (26): ANXA8, ARL4D, AUTS2, BGN, CADM1, CC2D2A, CDK14, CFH, CRIM1, CTTNBP2, DAAM2, DACT3, KAZN, LAMC3, LDLRAD4, LTBP1, MATN4, MTSS2, PLS3, PLXNA2, PTPRD, SKIDA1, SPNS2, STARD13, TEAD3, ZCCHC14
